Paper: PMC9306972
Gene lists read by software from the paper's tables and supplementary files (Rummagene). Names were converted to human gene symbols, whatever the organism studied; row order is not kept.

Column: IJU-29-462-s002.xlsx-S1-Unnamed_6
Caption: cfDNA in 28 samples (both pre‐ and M1‐plasma samples, results were summarized in Table **S1**)  Table S1. Raw data of cfDNA sequencing analysis  Click here for additional data file
Genes (29): ALK, APC, AR, ARID1A, ATM, BRCA2, CCND1, CDK12, CDKN2A, CTNNB1, EGFR, ERBB2, HNF1A, IDH2, KIT, MET, NOTCH1, NTRK1, NTRK3, PDGFRA, PIK3CA, PTPN11, RB1, SMAD4, STK11, TERT, TP53, TSC1, VHL
